Paper: PMC6825127
Gene lists read by software from the paper's tables and supplementary files (Rummagene). Names were converted to human gene symbols, whatever the organism studied; row order is not kept.

Column: 41698_2019_100_MOESM1_ESM.docx-0-Apop1
Caption: eTumorMetastasis to the germline genomes of 200 patients, we identified 18 NOG signatures (Tables **S1**)  Supplementary Material
Genes (30): BRCA1, CASP8, CDK11A, DOCK1, EP300, ESPL1, FGF2, GPX1, GSN, HIPK1, HYAL1, IKBKB, IL17A, IL7, MAP2K7, NEFH, PIM2, PSMD5, PSME1, PSME4, PTK2B, RAD21, SEMA3A, SMNDC1, STING1, TGFBR2, TNFRSF10B, TNFSF10, TREX1, YARS1

Column: 41698_2019_100_MOESM1_ESM.docx-0-Apop2
Caption: eTumorMetastasis to the germline genomes of 200 patients, we identified 18 NOG signatures (Tables **S1**)  Supplementary Material
Genes (30): APOE, AVEN, BIRC2, BRCA1, CDK11A, DAPK1, ESPL1, GSN, GULP1, GZMB, GZMH, HIPK1, IKBKB, IL17A, IL7, LTK, PLEC, PSME1, PSME4, RASSF5, SEMA3A, SERPINB9, SRA1, TGFBR2, TNFRSF10B, TNFSF10, TNFSF9, TP53BP2, TP63, TREX1

Column: 41698_2019_100_MOESM1_ESM.docx-0-Apop3
Caption: eTumorMetastasis to the germline genomes of 200 patients, we identified 18 NOG signatures (Tables **S1**)  Supplementary Material
Genes (30): ANXA1, BCAP31, BFAR, BRCA1, CDK11A, CITED2, ESPL1, FBXO7, FCMR, GSN, HIPK1, IER3, IKBKB, IL17A, IL7, LTBR, MDM4, MUC1, PCNT, PIM2, PSME1, PSME4, SLK, TGFB2, TGFBR2, TNFRSF10B, TNFRSF25, TNFSF10, TREX1, VHL

Column: 41698_2019_100_MOESM1_ESM.docx-0-CCycle1
Caption: eTumorMetastasis to the germline genomes of 200 patients, we identified 18 NOG signatures (Tables **S1**)  Supplementary Material
Genes (30): ACVR1, ANXA1, ATR, BRD7, BRSK1, CASP8AP2, CCNB1, CCNB3, CDK11A, CHAF1B, CHFR, CPAP, EP300, FBXO31, FOXN2, KIF11, LZTS1, MAP2K1, MDC1, MTBP, NASP, NCAPG, NOTCH1, OFD1, PIM2, PINX1, RNF8, RPA1, RPS6KA1, SMC3

Column: 41698_2019_100_MOESM1_ESM.docx-0-CCycle2
Caption: eTumorMetastasis to the germline genomes of 200 patients, we identified 18 NOG signatures (Tables **S1**)  Supplementary Material
Genes (30): BRSK1, CCNB1, CCNB3, CDK11A, CHFR, CLASP1, DCTN2, DDIT3, E2F6, HASPIN, KIF11, MAPK7, MRE11, NASP, NCAPD3, NCAPG, NOTCH1, OFD1, P2RY2, PINX1, PPP1CA, RAD50, RNF8, RPA1, RPS6KA1, SMC1B, SMC3, TGFB2, TGFB3, USP2

Column: 41698_2019_100_MOESM1_ESM.docx-0-Ccycle3
Caption: eTumorMetastasis to the germline genomes of 200 patients, we identified 18 NOG signatures (Tables **S1**)  Supplementary Material
Genes (30): BORA, BRCA1, CCNB1, CCNB3, CDC25B, CDCA5, CDK11A, CHFR, FBXO31, KIF11, NASP, NCAPD2, NCAPG, NOTCH1, OFD1, PIN1, PINX1, PLK1, RAD21, RBBP8, REC8, RNF8, RPA1, RPS6KA1, SMC1A, SMC2, SMC3, SMC4, STAG1, STAG2

Column: 41698_2019_100_MOESM1_ESM.docx-0-Cell_Adh1
Caption: eTumorMetastasis to the germline genomes of 200 patients, we identified 18 NOG signatures (Tables **S1**)  Supplementary Material
Genes (30): ADAM17, ADGRB1, AMBN, CD209, CD4, CD58, CDH17, CDH4, COL5A1, COL6A3, DPP4, ENG, FAT1, FLOT2, FN1, ITGAL, LEF1, LY9, MAP2K2, MOG, MUC4, MYH6, NLGN4X, NPNT, NRP1, OMD, PTK2B, S1PR1, SORBS1, TPPP

Column: 41698_2019_100_MOESM1_ESM.docx-0-Cell_Adh2
Caption: eTumorMetastasis to the germline genomes of 200 patients, we identified 18 NOG signatures (Tables **S1**)  Supplementary Material
Genes (30): ADAM17, BRCA1, CCL4, CCN2, CD209, COL6A3, DDR1, EZR, F11R, FAT1, FLOT2, FN1, ICAM1, IGFALS, ITGA4, ITGAV, JAM3, LEF1, MAP2K2, MDC1, MOG, MUC4, NLGN4X, NRP1, OMD, PDPK1, SORBS1, TNS2, TPPP, VCAM1

Column: 41698_2019_100_MOESM1_ESM.docx-0-CellAdh3
Caption: eTumorMetastasis to the germline genomes of 200 patients, we identified 18 NOG signatures (Tables **S1**)  Supplementary Material
Genes (30): ADAM17, AFDN, CAV1, CD209, COL11A2, COL6A3, CTNND1, EPHA3, FAT1, FLOT2, FN1, IBSP, ITGAM, LAYN, LEF1, LIMS1, MAP2K1, MAP2K2, MOG, MUC4, NFASC, NLGN4X, NRP1, OMD, PAK1, PKN2, PLEC, SORBS1, TNS1, TPPP

Column: 41698_2019_100_MOESM1_ESM.docx-0-Cytosk1
Caption: eTumorMetastasis to the germline genomes of 200 patients, we identified 18 NOG signatures (Tables **S1**)  Supplementary Material
Genes (30): ACTA2, ACTR2, ACTRT1, ASAP1, BRSK1, CASP8, CCNB1, CDC25B, DAPK3, GSN, KIF11, LSP1, NCAPG, NCAPH, NF1, NPM1, NUCB1, OFD1, PLK1, PTPN13, RASSF5, RPA1, S100A9, SCNN1A, SORBS1, TESK2, TPM1, TSSK2, UBXN6, UNC119

Column: 41698_2019_100_MOESM1_ESM.docx-0-Cytosk2
Caption: eTumorMetastasis to the germline genomes of 200 patients, we identified 18 NOG signatures (Tables **S1**)  Supplementary Material
Genes (30): ACTRT1, APOE, BBS4, CASP8, CDK5RAP2, CEP72, CEP78, CKAP5, CLASP1, CPAP, DAPK1, DAPK3, DCTN2, DCTN3, DIAPH1, EZR, GSN, GTF2F2, LSP1, NCAPG, NF1, NPM1, PLK1, PSMD10, RASSF5, RPA1, S100A9, SORBS1, TPM1, UNC119

Column: 41698_2019_100_MOESM1_ESM.docx-0-Cytosk3
Caption: eTumorMetastasis to the germline genomes of 200 patients, we identified 18 NOG signatures (Tables **S1**)  Supplementary Material
Genes (30): ACTRT1, AKAP9, ALMS1, CASP8, CYTH2, DAPK3, DIAPH2, GSN, HASPIN, LSP1, MAP2K1, NCAPG, NF1, NPM1, PCM1, PCNT, PDPK1, PFN1, PLEKHG6, PLK1, PTK2B, RASSF1, RASSF5, RPA1, S100A9, SORBS1, TPM1, TUBA4B, UNC119, WIPF1

Column: 41698_2019_100_MOESM1_ESM.docx-0-Imm_Res1
Caption: eTumorMetastasis to the germline genomes of 200 patients, we identified 18 NOG signatures (Tables **S1**)  Supplementary Material
Genes (30): CD19, CD4, CD81, CHIA, CIITA, HCST, HLA-DMB, HLA-DOA, HLA-DOB, HLA-DPA1, HLA-DQA2, HLA-DRB3, HLA-DRB4, HLA-DRB5, ICAM2, ICAM3, ICAM4, IFITM1, IL17A, IL18, IL2RG, IL7, ITGAL, NOTCH1, RAET1G, RGS1, TLR10, TNFSF10, ULBP2, ULBP3

Column: 41698_2019_100_MOESM1_ESM.docx-0-Imm_Res2
Caption: eTumorMetastasis to the germline genomes of 200 patients, we identified 18 NOG signatures (Tables **S1**)  Supplementary Material
Genes (30): BCAP31, CCL4, CCR5, CD160, CD19, CD81, CIITA, FASLG, HCST, ICAM1, ICAM2, ICAM3, IFITM1, IL15, IL17A, IL7, IL9, ITGAL, KLRD1, MAP3K14, MICB, NCF4, NOTCH1, RAET1E, RAET1G, SERPINB9, TLR10, TNFSF10, TNFSF9, ULBP3

Column: 41698_2019_100_MOESM1_ESM.docx-0-ImmRes3
Caption: eTumorMetastasis to the germline genomes of 200 patients, we identified 18 NOG signatures (Tables **S1**)  Supplementary Material
Genes (30): B2M, C3, CCL23, CCL3, CD19, CD81, CIITA, ENPP2, HCST, ICAM2, ICAM3, IFITM1, IL17A, IL21, IL7, ITGA4, ITGAL, KLRC1, NOTCH1, PDCD1LG2, RAET1G, RAET1L, SPN, TLR10, TNFRSF4, TNFSF10, TNFSF15, ULBP1, ULBP3, VCAM1

Column: 41698_2019_100_MOESM1_ESM.docx-0-Prolif1
Caption: eTumorMetastasis to the germline genomes of 200 patients, we identified 18 NOG signatures (Tables **S1**)  Supplementary Material
Genes (30): AGT, AMBN, ASCL1, CD81, CITED1, CSF1R, DBH, GHRL, GNB1, IGSF8, LTK, MDM4, MMP7, NASP, NCF1, PIM2, PLAU, PLK1, PPP1R9B, RAP1B, SAT1, SCRIB, SPHK2, TCF7L2, TGFB2, TGFBR2, TNFSF8, TNFSF9, UBE2L3, UCHL1

Column: 41698_2019_100_MOESM1_ESM.docx-0-Prolif2
Caption: eTumorMetastasis to the germline genomes of 200 patients, we identified 18 NOG signatures (Tables **S1**)  Supplementary Material
Genes (30): ADRA1B, BIRC2, BMPR2, BRCA1, CD160, CD81, CDK9, CITED1, DBH, DCTN2, EDNRA, ENG, GHRL, GNB1, IL2RA, INHA, MRE11, PLAU, PLK1, PPP1R9B, PTEN, SAT1, SRA1, TACC3, TCF7L2, TGFB2, TGFBR2, TNFSF9, UBE2L3, UCHL1

Column: 41698_2019_100_MOESM1_ESM.docx-0-Prolif3
Caption: eTumorMetastasis to the germline genomes of 200 patients, we identified 18 NOG signatures (Tables **S1**)  Supplementary Material
Genes (30): ANXA1, BOK, CD81, CITED1, CITED2, CKS1B, CTF1, DAB2, DBH, FAS, GHRL, GNB1, HOXB4, LTK, MPL, PAK5, PIN1, PLAU, PPP1R9B, SAT1, SGK1, SOX9, TCF7L2, TGFB2, TGFBR2, THPO, TNFSF9, UBE2L3, UCHL1, ZEB1
